Source: Rummagene, which extracts columns of genes from supplementary tables. Genes are given as human symbols even where the study used another organism, and not in the table's order.

Genes (24): ACVR1B, ALK, ARID1A, ASXL1, AXIN1, BAP1, BRAF, CTCF, EPHA3, FBXW7, HNF1A, MERTK, NSD2, PDGFRB, PTCH1, RPTOR, SETD2, SMAD2, SMO, SPEN, TERT, TNFAIP3, TSC1, XPO1
Column: cd-21-0450_supplementary_methods_tables_and_figures_supp5.docx-5-Gene
Caption: Click here for additional data file

Paper: PMC9394388
